Paper: PMC2375030
Gene lists read by software from the paper's tables and supplementary files (Rummagene). Names were converted to human gene symbols, whatever the organism studied; row order is not kept.

Column: gb-2007-8-9-r192.nxml--Partner
Caption: have been mapped to a single amino-acid mutation and cataloged in the OMIM database [3**1**]  Top binding site predictions in humanPROS1BCL2L1BCANSRCVAMP2VAMP1PLATS100A7TIE1
Genes (9): S100A7, PROS1, BCL2L1, TIE1, PLAT, VAMP1, SRC, VAMP2, BCAN
